Paper: PMC6974803
Source: Rummagene, which extracts columns of genes from supplementary tables. Genes are given as human symbols even where the study used another organism, and not in the table's order.

Column: Table_1.DOCX-0-Gene_ID
Caption: 419 (down-regulated) genes were significantly present in EC109 cells (Figures 2A,B, P < 0.01). **Supplementary Tables 1, 2**  Click here for additional data file
Genes (37): BIRC3, ZBED2, UBC, FOS, EGR1, HBEGF, HEXIM1, HSPA1A, LPCAT1, HNRNPA1, CCDC8, FADD, ZFAND2A, DNAJB1, SESN2, DKK1, HMOX1, GADD45B, ZNF512B, CBX6, FJX1, PRMT2IP, ERRFI1, FUBP1, LAMC2, BAG3, RTL10, HSPA6, IMP3, HSPH1, TSKU, RRS1, FOSB, HSPA1B, PPP1R15A, MCL1, IER5

Column: Table_1.DOCX-0-geneName
Caption: 419 (down-regulated) genes were significantly present in EC109 cells (Figures 2A,B, P < 0.01). **Supplementary Tables 1, 2**  Click here for additional data file
Genes (38): DNAJB1, MCL1, EGR1, HBEGF, HSPH1, CBX6, ERRFI1, HEXIM1, DKK1, GADD45B, ZNF512B, HSPA1B, LPCAT1, IER5, FUBP1, BIRC3, FOS, ZFAND2A, HMOX1, RRS1, HNRNPA1, FJX1, HSPA6, TXNIP, CCDC8, TSKU, PPP1R15A, FADD, LAMC2, PRMT2IP, ZBED2, FOSB, BAG3, IMP3, SESN2, HSPA1A, RTL10, UBC

Column: Table_1.DOCX-1-Gene_ID
Caption: 419 (down-regulated) genes were significantly present in EC109 cells (Figures 2A,B, P < 0.01). **Supplementary Tables 1, 2**  Click here for additional data file
Genes (37): CHORDC1, SRXN1, H1-0, VAV3, FASTKD2, RHOBTB1, TCF19, OSGIN1, MAP1A, NFYA, LPCAT1, HSPA1A, OSMR, GCLM, ST14, RBM12, SLITRK5, HSPA1B, FHL2, HSPH1, NLRP1, HSPA8, NR2F2, NHS, RAB27B, EEIG2, UNKL, DNAJB1, OR51B4, TXNRD1, SLC5A5, TRIM16, SLC7A11, MTARC1, GARS1, ZNF618, ARHGEF26

Column: Table_1.DOCX-1-geneName
Caption: 419 (down-regulated) genes were significantly present in EC109 cells (Figures 2A,B, P < 0.01). **Supplementary Tables 1, 2**  Click here for additional data file
Genes (36): OSGIN1, RHOBTB1, EEIG2, MAP1A, ST14, HSPA1A, SLC5A5, HSPH1, VAV3, BAG3, NR2F2, FHL2, NFYA, TCF19, OR51B4, DNAJB1, UNKL, NHS, HSPA1B, NLRP1, TRIM16, LPCAT1, SLITRK5, TXNRD1, ARHGEF26, HSPA8, SLC7A11, RAB27B, RBM12, GCLM, OSMR, FASTKD2, ZNF618, CHORDC1, H1-0, SRXN1
